Paper: PMC9790934
Source: Rummagene, which extracts columns of genes from supplementary tables. Genes are given as human symbols even where the study used another organism, and not in the table's order.

Column: Datasheet1.xlsx-GeneCard_allergic_rhinitis-Table_S2_GeneCard_allergic_rhinitis; Datasheet1.xlsx-Common_genes-Table_S3_Common_genes
Genes (1488): A2M, AAGAB, AANAT, ABCA1, ABCB1, ABCB5, ABCB7, ABCB9, ABCC1, ABCF1, ABCG2, ABHD12, ABL2, ABO, ABT1, ACADS, ACE, ACE2, ACHE, ACKR3, ACTR1A, ADA, ADAD1, ADAM10, ADAM12, ADAM17, ADAM33, ADAM8, ADAMTS4, ADCY1, ADCY10, ADD2, ADH1B, ADIPOQ, ADIPOR1, ADM, ADNP, ADO, ADORA3, ADRA1A, ADRA1B, ADRA1D, ADRA2C, ADRB2, AFF4, AGER, AGPAT1, AGT, AHI1, AHR, AICDA, AKAP11, AKR1B1, AKR1C2, AKR1E2, AKT1, ALB, ALDH2, ALG11, ALG12, ALG14, ALG2, ALG6, ALG9, ALOX15, ALOX5, ALOX5AP, AMFR, ANAPC1, ANKH, ANKRD46, ANO1, ANXA1, ANXA5, AOC1, AP5B1, APOA1, APOA2, APOA4, APOA5, APOB, AQP1, AQP10, AQP2, AQP3, AQP5, AR, ARG1, ARHGAP15, ARHGAP27, ARHGEF16, ARL17A, ARSB, ASCL2, ASIC3, ASNS, ATF3, ATF6, ATF6B, ATG4B, ATG9B, ATP10B, ATP12A, ATP4A, ATP5MG, ATXN2, B3GALT4, B3GAT1, B4GALT3, BACH2, BAK1, BATF3, BCL2, BCL2A1, BCL2L1, BCL2L11, BCL2L12, BCL6, BCL9L, BCR, BDH1, BDH2, BDKRB1, BDKRB2, BDNF, BGLAP, BIRC5, BLK, BLTP1, BLVRB, BMP2, BMP6, BNC2, BOC, BPIFA1, BRCA2, BRD2, BSND, BTG4, BTN2A1, BTN2A2, BTN3A1, BTN3A2, BTN3A3, BUD13, C12orf43, C3, C3AR1, C4A, C4B, C5, C5AR1, C6orf47, CACFD1, CACNA1B, CACNA1F, CALCA, CALCRL, CAMK4, CAMP, CAP1, CAPSL, CARD11, CARD6, CARMIL2, CASC3, CASP3, CASP9, CAT, CBLN1, CCDC22, CCDC39, CCDC40, CCDC91, CCHCR1, CCL1, CCL11, CCL13, CCL14, CCL17, CCL18, CCL2, CCL20, CCL21, CCL22, CCL23, CCL24, CCL25, CCL26, CCL27, CCL3, CCL4, CCL5, CCL7, CCL8, CCN2, CCNO, CCR1, CCR2, CCR3, CCR4, CCR5, CCR6, CCR7, CCR8, CCR9, CD14, CD160, CD163, CD164, CD19, CD1A, CD1C, CD1D, CD1E, CD2, CD200R1, CD200R1L, CD207, CD22, CD244, CD247, CD274, CD28, CD300A, CD300C, CD34, CD3D, CD4, CD40, CD40LG, CD44, CD5, CD52, CD55, CD6, CD63, CD68, CD69, CD79A, CD80, CD83, CD86, CD8A, CD93, CDC23, CDH1, CDH5, CDHR3, CDK1, CDK2AP1, CDKN2A, CDKN2B, CDSN, CDX1, CEBPA, CELF2, CELF3, CENATAC, CEP19, CEP57, CEP89, CETP, CFAP126, CFAP221, CFAP298, CFAP300, CFB, CFD, CFL1, CFP, CFTR, CGN, CHGA, CHI3L1, CHIA, CHIT1, CHRDL2, CHRM2, CHRM3, CHRNA7, CIITA, CIMIP4, CIP2A, CISH, CLC, CLCA1, CLCN3, CLDN1, CLDN14, CLDN2, CLDN7, CLEC16A, CLEC4A, CLEC4F, CLEC7A, CLIC2, CLIC4, CLK3, CLU, CMA1, CNR2, CNTF, COG2, COG6, COL15A1, COL21A1, COPS7A, COX4I2, COX5A, CP, CR2, CREB1, CREG1, CRH, CRHR1, CRISP3, CRLF2, CROCC, CRP, CRTC3, CSDC2, CSF1, CSF2, CSF2RB, CSF3, CSK, CSN1S1, CSN3, CSNK2B, CST1, CST3, CSTA, CTLA4, CTNNB1, CTRL, CTSE, CTSG, CTSK, CX3CL1, CX3CR1, CXCL1, CXCL10, CXCL11, CXCL12, CXCL13, CXCL2, CXCL5, CXCL6, CXCL8, CXCL9, CXCR1, CXCR2, CXCR3, CXCR4, CXCR5, CYBB, CYP19A1, CYP1A1, CYP1A2, CYP24A1, CYP27B1, CYP2B6, CYP2C19, CYP2C9, CYP2D6, CYP2R1, CYP3A4, CYP3A5, CYP4F22, CYSLTR1, CYSLTR2, D2HGDH, DAW1, DAXX, DCAF1, DCAF5, DCD, DCLRE1C, DDAH2, DDX31, DDX39B, DDX6, DEDD, DEFA1, DEFA5, DEFB1, DEFB103A, DEFB103B, DEFB104A, DEFB4A, DGKE, DHODH, DHRS7, DHX16, DIDO1, DLC1, DLG1, DLL4, DMBT1, DMXL1, DNAAF1, DNAAF11, DNAAF19, DNAAF2, DNAAF3, DNAAF4, DNAAF5, DNAAF6, DNAH1, DNAH11, DNAH5, DNAH8, DNAH9, DNAI1, DNAI2, DNAJB13, DNAL1, DOCK8, DOP1A, DPEP1, DPM1, DPP10, DPP4, DPY19L3, DRC1, DRC2, DRC4, DRD2, DSC1, DSG1, DUOX1, DUSP1, DUSP12, DYRK4, E2F6, EBAG9, EBI3, ECM1, EDIL3, EDN1, EGF, EGFL8, EGFR, EGR1, EGR2, ELANE, ELN, ELP1, EMSY, ENO1, ENO2, ENPP3, ENTPD1, ENTPD6, EP300, EPHB2, EPHX1, EPO, EPRS1, EPS15, EPX, ERBB2, ERBB3, ERBB4, EREG, ESR1, ESR2, ETS1, EYA2, EZH2, F11R, F2R, F2RL1, F2RL2, F2RL3, F3, FABP5, FADS1, FADS2, FAM114A1, FAM167A, FAM177A1, FAM20C, FAM76B, FANCC, FAS, FASLG, FBH1, FBN1, FBXO22, FBXO45, FCAR, FCER1A, FCER1G, FCER2, FCGR1A, FCGR2A, FCGR2B, FCGR2C, FCGR3A, FCGR3B, FCN2, FCRL3, FCRL5, FERD3L, FGF2, FGF20, FGL2, FIP1L1, FKBPL, FLG, FLG2, FLI1, FN1, FNIP1, FOSL2, FOXJ1, FOXO1, FOXO3, FOXP3, FOXR1, FPR2, FTH1, FTO, GAA, GAL3ST2, GARIN4, GAS2L2, GATA3, GBA1, GFRA3, GGT1, GHITM, GIMAP1, GIMAP2, GIMAP4, GIMAP5, GIMAP6, GIMAP7, GJA1, GJA10, GJB2, GLA, GLB1, GLCCI1, GLI3, GM2A, GNAI1, GNLY, GNPDA1, GPA33, GPANK1, GPATCH1, GPN1, GPR18, GPR183, GPSM3, GPT, GRP, GSAP, GSDMA, GSDMB, GSK3B, GSN, GSTM1, GSTP1, GSTT1, GSTT2B, GUSB, GVQW3, GYPA, GZMB, H1-3, H1-6, H2AC18, H2AX, H2BC5, H4C3, HAVCR1, HAVCR2, HDAC11, HDC, HFE, HGF, HIF1A, HLA-A, HLA-B, HLA-C, HLA-DMA, HLA-DMB, HLA-DOA, HLA-DOB, HLA-DPA1, HLA-DPB1, HLA-DQA1, HLA-DQA2, HLA-DQB1, HLA-DQB2, HLA-DQB3, HLA-DRA, HLA-DRB1, HLA-DRB4, HLA-DRB5, HLA-G, HMGB1, HMGCR, HMGN4, HMOX1, HMOX2, HNMT, HOATZ, HP, HPGDS, HRH1, HRH2, HRH3, HRH4, HRNR, HS3ST3B1, HSD11B1, HSD11B2, HSD17B4, HSPA4, HSPA5, HSPA8, HSPE1-MOB4, HSPG2, HTR2A, HTR2C, HYDIN, ICAM1, ICAM2, ICAM3, ICE2, ICOS, ICOSLG, ID2, IDO1, IFIH1, IFNA1, IFNA2, IFNB1, IFNG, IFNGR1, IFNL1, IFNLR1, IFT172, IFT46, IGF1R, IKBKE, IKBKG, IKZF3, IKZF4, IL10, IL10RA, IL11, IL12A, IL12B, IL12RB1, IL12RB2, IL13, IL13RA1, IL13RA2, IL15, IL15RA, IL16, IL17A, IL17C, IL17D, IL17F, IL17RA, IL17RB, IL18, IL18R1, IL18RAP, IL19, IL1A, IL1B, IL1R1, IL1R2, IL1RAPL1, IL1RAPL2, IL1RN, IL2, IL21, IL21R, IL22, IL23A, IL23R, IL24, IL25, IL27, IL2RA, IL2RB, IL2RG, IL3, IL31, IL31RA, IL32, IL33, IL33R, IL36G, IL37, IL3RA, IL4, IL4R, IL5, IL5RA, IL6, IL6R, IL6ST, IL7, IL7R, IL9, INPP5D, INS, IPO8, IQCH, IQGAP1, IRAK4, IRF1, IRF3, IRF4, ITGAL, ITGAM, ITGAV, ITGB1, ITGB2, ITGB8, ITK, ITPKA, ITPKB, ITSN2, IVL, JAK1, JAK2, JAK3, JAZF1, JUN, KCNA3, KCNC2, KCNE3, KCNE4, KCNG1, KCNH2, KCNJ11, KCNK2, KCNQ1, KDR, KIF17, KIF3A, KIFC1, KIT, KITLG, KLF12, KLF5, KLF6, KLK11, KLK14, KLK3, KLK4, KLK5, KLK6, KLK7, KMT2A, KNG1, KRT1, KRT12, KRT15, KRT222, KRT3, KRT74, KRTAP3-2, LACTB, LALBA, LAMA3, LAYN, LCK, LCN1, LDHC, LEP, LEPR, LGALS1, LGALS3, LGALS4, LGALS7, LGALS9, LIG4, LILRA2, LILRB3, LIME1, LINGO4, LITAF, LMAN2, LMBRD2, LMLN, LOC102723407, LOC124902436, LORICRIN, LPO, LPP, LRG1, LRP1, LRRC32, LRRC43, LRRC56, LRRIQ3, LSM2, LSM4, LTA, LTA4H, LTB4R, LTB4R2, LTBP1, LTC4S, LTF, LY6G5B, LYN, MAG, MAN2C1, MANBA, MAP2K1, MAP2K5, MAP3K11, MAPK1, MAPK14, MAPK3, MAPK8, MAPKAPK2, MATN2, MBL2, MBP, MC1R, MCC, MCIDAS, MDC1, MDH2, MDN1, MEFV, MEIKIN, MERTK, MET, MEX3B, MFAP2, MGAM, MICA, MICB, MIER1, MIF, MKI67, MLN, MME, MMEL1, MMP1, MMP2, MMP7, MMP8, MMP9, MOB4, MOGS, MPO, MPST, MPZ, MRC1, MRGPRX1, MRGPRX2, MRPL4, MRPL9, MS4A1, MS4A2, MSH5, MSI1, MSX1, MT-ATP8, MTHFR, MTNR1A, MTOR, MTRFR, MUC1, MUC2, MUC22, MUC4, MUC5AC, MUC5B, MUC7, MUCL1, MYB, MYC, MYDGF, MYOM2, NAB2, NAGLU, NANP, NAT2, NCF4, NCSTN, NDFIP1, NDUFAF1, NDUFS2, NECTIN1, NEGR1, NEK10, NEK6, NELFE, NEU1, NFATC1, NFATC2, NFE2L2, NFIA, NFKB1, NFKBIA, NFKBIL1, NGF, NGFR, NGRN, NHERF1, NINL, NIPSNAP3B, NKAIN3, NLRP3, NME8, NOD1, NOD2, NOS1, NOS2, NOS3, NOTCH1, NOTCH2, NOTCH4, NOX1, NOX4, NPPA, NPPB, NPSR1, NPY, NR1H2, NR2C1, NR3C1, NRBP1, NRIP1, NRM, NRP1, NRROS, NTF3, NTF4, NTRK1, NTRK2, NTRK3, NUB1, OAZ3, OBP2B, OCLN, ODAD1, ODAD2, ODAD3, ODAD4, OFD1, OGFOD2, OLIG3, ORMDL3, OSM, OSTF1, OTULIN, OVOL1, OXA1L, OXGR1, P2RX4, P2RX7, P2RY12, PAK2, PAPPA, PARP1, PAX2, PBX2, PCDHB7, PCSK7, PCYT1A, PDC, PDCD1, PDCD1LG2, PDCL, PDE4A, PDE4B, PDE4D, PDE5A, PDGFRA, PEBP1, PF4, PFKFB3, PFN1, PGD, PGM3, PGR, PHB1, PHETA1, PHF1, PHF11, PHF19, PHLDB1, PI3, PIGX, PIK3CD, PIK3CG, PIP, PIP5K1A, PITPNM2, PITX2, PLA2G2A, PLA2G4A, PLA2G5, PLA2G6, PLA2G7, PLAT, PLAU, PLAUR, PLB1, PLCG2, PLCL1, PMEL, PMP2, PMP22, PNMT, POLD3, POMC, PON1, POSTN, POU2AF1, POU2F1, POU5F1, PPARA, PPARG, PPBP, PPCDC, PPIG, PPM1A, PPOX, PPP1CB, PPP1R10, PPP1R3F, PPP2R1B, PPP2R3C, PPT2, PRDM16, PRF1, PRG2, PRKCA, PRKCD, PRKCQ, PRL, PRM2, PRM3, PRMT1, PRMT2IP, PROK2, PRPF6, PRR5L, PRTN3, PRXL2B, PSEN2, PSIP1, PSMA6, PSMB7, PSMB8, PSMB9, PSORS1C1, PSORS1C2, PTAFR, PTGDR, PTGDR2, PTGDS, PTGER2, PTGER3, PTGER4, PTGES, PTGS1, PTGS2, PTHLH, PTPN12, PTPN22, PTPRJ, PTPRK, PTTG1, PTX3, PVALB, PXN, PXYLP1, PYGB, RAB39B, RAB5B, RAD50, RAD51, RAD51B, RAG1, RAG2, RALGAPA1, RANBP6, RAPGEFL1, RARA, RASA2, RBFOX1, RBKS, RBM17, RBX1, RCBTB1, RCOR1, RCSD1, REL, RELA, RELCH, RERE, RETN, RETREG1, RFX5, RGL2, RGS14, RGS19, RHOA, RIGI, RING1, RMI2, RMP64, RNASE2, RNASE3, RNF144A, RNF168, RNF39, RORA, RORC, RPE65, RPGR, RPP25, RPS25, RPS26, RPS6KC1, RSPH1, RSPH3, RSPH4A, RSPH9, RTEL1, RTF1, RTP3, RUNX1, RUNX3, RXRB, RYBP, S100A12, S100A4, S100A7, S100A8, S100A9, S100B, SAA2, SAPCD1, SART1, SCAMP2, SCAMP5, SCG2, SCGB1A1, SCGB2A1, SCGB2A2, SCGB3A2, SCN1A, SCN2A, SCP2, SDAD1, SDHC, SDK1, SELE, SELENON, SELL, SELP, SEMA3A, SEMA6A, SENP5, SERPINA1, SERPINA3, SERPINA6, SERPINB1, SERPINB2, SERPINB3, SERPINC1, SERPIND1, SERPINE1, SERPINF1, SESN3, SETD4, SETDB1, SETDB2, SETDB2-PHF11, SFRP5, SFTA2, SFTPA1, SFTPA2, SFTPB, SFTPC, SFTPD, SH2B3, SHH, SIGLEC1, SIGLEC5, SIGLEC8, SIGLEC9, SIK2, SIK3, SIM2, SIN3A, SIRT1, SIRT6, SKI, SKIC2, SKOR1, SLAMF1, SLAMF8, SLC11A1, SLC15A2, SLC18A2, SLC18A3, SLC22A2, SLC22A4, SLC22A5, SLC22A7, SLC22A8, SLC25A16, SLC25A33, SLC25A36, SLC25A46, SLC26A2, SLC26A4, SLC27A1, SLC27A4, SLC2A4RG, SLC35A3, SLC35C1, SLC35D1, SLC45A1, SLC68A1, SLC6A2, SLC6A4, SLC7A10, SLC9B1, SLCO1B1, SLCO1B3, SLPI, SMAD2, SMAD3, SMAD4, SMAD7, SMARCE1, SMTNL2, SNX27, SOCS1, SOCS3, SOD1, SOX18, SOX2, SPAG1, SPATA45, SPDEF, SPEF2, SPHKAP, SPI1, SPINK5, SPINK9, SPP1, SPPL3, SPRR1B, SPRR2A, SPRY4, SPSB1, SPTBN2, SQSTM1, SRC, SST, ST6GAL1, ST8SIA2, STARD6, STAT3, STAT5A, STAT5B, STAT6, STK11, STK36, STUM, STX18, SUCLG2, SUFU, SULT1A1, SULT1A2, SULT2A1, SUOX, SUPT7L, SURF6, SVIP, SYCP2L, SYK, SYNGAP1, TAC1, TACR1, TACR2, TAFA2, TAP1, TAP2, TAPBP, TAS2R14, TAS2R38, TATDN3, TAX1BP1, TBX21, TBXA2R, TBXT, TCF19, TCF7, TCHH, TCHHL1, TDRKH, TEF, TEK, TERT, TESPA1, TET1, TET2, TF, TFF3, TFPI, TFRC, TGFB1, TGFB2, TGFB3, TGFBR1, TGFBR2, TGFBR3, TGIF1, TGM1, TGM3, TH, THAP4, THEM4, THEM5, THEMIS, TIMD4, TIMP1, TIMP2, TIPIN, TIRAP, TJP1, TLR1, TLR10, TLR2, TLR3, TLR4, TLR6, TLR7, TLR8, TLR9, TM9SF2, TMEM108, TMEM165, TMEM232, TMEM79, TMOD4, TMPO, TMPPE, TNC, TNF, TNFAIP3, TNFAIP8, TNFRSF10A, TNFRSF10D, TNFRSF11A, TNFRSF14, TNFRSF18, TNFRSF1A, TNFRSF4, TNFRSF6B, TNFRSF8, TNFSF10, TNFSF11, TNFSF13B, TNFSF18, TNFSF4, TNFSF8, TNNI3, TNNT1, TNP2, TNS1, TNXB, TOB2, TOMM40L, TP53, TP63, TPD52, TPMT, TPO, TPRG1, TPSAB1, TPT1, TRAF3, TRAF6, TREH, TREM1, TREM2, TRIM22, TRMT10C, TRPA1, TRPC1, TRPC6, TRPM8, TRPV1, TRPV4, TSC22D3, TSHZ2, TSLP, TTC12, TTC33, TTC6, TTN, TUFT1, TUSC1, TWIST1, TXK, TYRO3, UBAC2, UBE2Q1, UBXN7, UCKL1, UCN, UGT1A1, UGT1A3, UGT1A8, UGT2B15, UGT2B7, UNC119, UPK2, VASH2, VAV3, VAX2, VCAM1, VCL, VDAC1, VDR, VEGFA, VIP, VIPR1, VIPR2, VKORC1, VLDLR, VPS11, VPS52, VTI1B, WDR36, WDR43, WDR46, WIPF2, WNT2B, WNT5A, XBP1, XCL1, XCR1, XK, XKR6, XPNPEP3, YAP1, ZAP70, ZBTB10, ZBTB38, ZCCHC10, ZCCHC2, ZDHHC12, ZFP36L1, ZFP64, ZFYVE26, ZMYND10, ZMYND8, ZNF217, ZNF322, ZNF365, ZNF507, ZNF512, ZNF652, ZNF671, ZNF687, ZNF704, ZNF774, ZNF776, ZPBP2, ZPR1, ZWILCH

Column: Datasheet1.xlsx-Common_genes-Unnamed_2
Genes (154): ABCB1, ACTB, AKT1, ALB, AMBP, AMY2A, ANK1, ATP2B1, ATRN, AXIN2, BCHE, BCL2, BICD1, C1orf116, CA3, CACNA1B, CACNA1I, CALCA, CALU, CASP1, CASP3, CASP9, CAT, CATSPER3, CCL2, CCS, CD2, CD4, CD40LG, CD8A, CD9, CDH1, CGB5, CHI3L1, CSF1, CSF2, CTSD, CXCL8, CYP1B1, CYP2A6, CYP3A4, DAZL, DCTN6, EGFR, EPX, FPR2, FZR1, G6PC1, G6PD, GANC, GBA1, GGPS1, GLRA2, GPI, GPRC5C, GRM6, GSR, HBD, HCN1, HCN2, HEXD, HMGCR, HPGDS, HPSE, HSD17B6, HTR3A, IFNA1, IFNG, IFNLR1, IL10, IL13, IL17A, IL18, IL1B, IL2, IL25, IL2RA, IL2RB, IL2RG, IL4, IL5, IL6, INS, IRAK4, JAK1, JAK2, JUN, KCNC3, KNG1, LACTBL1, MAP3K10, MAPK3, MAPK8, MAPK9, MME, MPO, MSMP, MTOR, NGF, NLRP3, NME1, ODC1, OPRD1, OSBP, OSGEPL1, P2RX2, P2RX3, P2RY4, PAX3, PGP, PHB1, PKIG, PLA2G6, PLBD2, PLCZ1, PRKCQ, PRSS27, PTGS2, RELA, RPE, SCNN1G, SGCA, SGCB, SLC17A8, SPX, SRC, STAT3, STAT5A, TAC1, TAS1R3, TH, TLR3, TLR4, TNF, TNR, TP53, TPM3, TRPM1, TRPM2, TRPM3, TRPM4, TRPM5, TRPM6, TRPM7, TRPM8, TRPV3, TRPV4, TRPV5, TRPV6, TSLP, TUBB4B, TYR, UCP1, UGT2A3

Column: Datasheet1.xlsx-Common_genes-Unnamed_4
Genes (71): ABCB1, AKT1, ALB, BCL2, CACNA1B, CALCA, CASP3, CASP9, CAT, CCL2, CD2, CD4, CD40LG, CD8A, CDH1, CHI3L1, CSF1, CSF2, CXCL8, CYP3A4, EGFR, EPX, FPR2, GBA1, HMGCR, HPGDS, IFNA1, IFNG, IFNLR1, IL10, IL13, IL17A, IL18, IL1B, IL2, IL25, IL2RA, IL2RB, IL2RG, IL4, IL5, IL6, INS, IRAK4, JAK1, JAK2, JUN, KNG1, MAPK3, MAPK8, MME, MPO, MTOR, NGF, NLRP3, PLA2G6, PRKCQ, PTGS2, RELA, SRC, STAT3, STAT5A, TAC1, TH, TLR3, TLR4, TNF, TP53, TRPM8, TRPV4, TSLP
